Gene lists read by software from the paper's tables and supplementary files (Rummagene). Names were converted to human gene symbols, whatever the organism studied; row order is not kept.

Genes (85): HBA1, KCNJ13, TMIGD3, ITGA10, APLP1, ATP1B2, CLU, NTRK3, SAMD13, GRM3, PATE2, SLC1A2, SLC38A11, CSMD1, CLDN11, UNC80, TAGLN3, ITIH2, EYA1, PLAT, SNAP91, CHGB, SOX2, FKBP5, GABBR2, CA1, VGF, ERBB4, ZIC2, GJB1, TF, DNER, HBA2, MAPK10, GAP43, TRIM9, ROPN1, AQP4, NCAM1, PCDH9, ARPP21, ANKRD7, SCG2, LRP1B, PPBP, APOD, NEFH, FUT9, ELOVL2, FCAR, FPR1, DLL3, SALL1, CNTN2, FRRS1L, HEMGN, MOG, TCEAL2, PTPRN, GPR3, EEF1A2, TMEM17, KIF1A, ALAS2, HBB, NRCAM, LPL, FOXD1, GPM6A, NECAB1, AHSP, NDST3, SLITRK5, ADGRV1, SPOCK3, BCAS1, CNDP1, CHRNA6, IL1R2, S100B, AGT, MT3, GFAP, PEG10, DNASE2B
Column: 40478_2025_2035_MOESM2_ESM.xlsx-Brain_Skin_Up-gene_name

Genes (601): CCL8, ID3, TYMP, CES4A, STEAP2, COL12A1, BMX, PCDH19, CD33, CPA3, NHS, PLCL2, TBX21, COL6A6, NPR3, TNFRSF25, PALM2AKAP2, TTC24, CDCA7L, AQP7, GIPC2, ID1, PON3, SLAMF7, TSPAN18, TMEM79, MID2, ST6GAL2, SLITRK4, STX11, SDC1, MMP3, MFAP4, CD3G, AGTR1, MYCT1, COL23A1, SCNN1A, PLD4, SLC49A3, VSTM4, ITGA11, MST1R, CYP2E1, CLCA2, MOB3C, GSDMA, NCKAP5, WDFY4, RARRES2, RASAL3, SIDT1, CSTA, SVEP1, ADTRP, TREML1, SULF2, EXOC3L2, ADH1B, VGLL3, CDH11, IL4I1, P2RY14, NOS1, LLGL2, BATF3, LYZ, SLIT3, TMEM204, ANO1, STAC, MILR1, BCL11A, TMEM106A, XIRP1, KCNK17, SCNN1B, EBF3, RASGRP3, CHRDL2, MMP13, GCH1, CD274, LILRB2, P2RY10, LAMC2, ZFPM2, SLC27A2, PTPRQ, HAAO, P2RY6, FBLN2, IL33, ADAMTS5, ACKR1, FLT4, RFX8, ADGRF3, BGN, PLXDC1, ITGAL, MALRD1, ZNF185, TLL1, PLEKHG5, XYLT1, GBP5, SLC16A14, ZNF521, TENM1, CCR8, ABCC3, FAT4, EGFL6, RSPO3, CD163L1, FILIP1, GAPT, ARHGEF15, TP63, EGFR, PROM2, RAB39A, TLR10, PRRX1, CNTN3, BTNL9, SLC12A8, KLF4, PALMD, SFRP4, CXCL14, GABRP, VEGFC, CD28, SPTLC3, CIMAP1B, SDS, TNNC1, FGF7, DES, LAMP3, IL2RB, HMCN2, TMPRSS11F, ME3, CSF2RB, MXRA5, PTPRB, TSPAN11, COL6A5, MYCL, CCSER1, POSTN, TASL, POU2F2, SPN, RRAD, COL5A1, CLEC10A, TMEM119, CR2, KLRC1, KCNJ8, CEBPA, IDO1, RNF152, TMEM225B, SNX20, CEACAM21, RARRES1, RGS16, ITGAD, EGFLAM, IDO2, GPR141, SEMA5B, CD177, GJB2, POPDC2, MMP28, ECM2, SPATA18, HSPA12B, LFNG, DPYSL3, VCAM1, PLEKHG7, COL4A4, IL15, PODN, ADAMTS10, ARHGAP23, VDR, TSHZ3, ADRA2A, GAS6, EXPH5, VASH2, THY1, IRF8, C6orf132, PDGFRL, PDGFRA, MMP2, PCBP3, ABI3BP, UBA7, COL8A2, MLKL, PI16, INHBA, MS4A2, SAMD3, TMEM150B, IL32, PTPN7, IL10RA, IL17RE, LDLRAD2, GIMAP7, NCOR2, ATP8B1, FAP, IRAG2, SSTR2, TMEM176B, JCAD, CREB3L1, SH3RF2, CRABP2, SCARA5, PARVG, DPT, APOL3, RHEX, MAP4K1, TENM4, NFATC1, CFHR1, TSPAN32, MUC16, SMPD3, LCK, OPLAH, TNFRSF18, EPHB2, PLVAP, PLEKHA7, PTHLH, NME8, ALS2CL, ADAM33, ZNF385D, SEPTIN1, FPR3, RIPOR3, HLA-F, COL1A2, PLIN4, TPPP3, ALPK2, ANGPTL2, SOX15, IFNG, MAGI1, TEK, TRPV3, CD80, DMBX1, IRF5, HTRA3, COL5A2, SULF1, UBASH3A, CXCL12, CERS3, GLI2, PBX1, CLEC4C, SLC10A6, MEOX2, TNFSF10, CRISPLD2, IRX1, EPB41L4A, ASPN, GRIP2, C3, BICC1, F10, ADAMTSL4, TMEM200A, NRK, CACNB4, IL36G, DOC2B, TNNT3, GUCY2D, RSAD2, MN1, CIITA, ETV7, MASP1, PRRG3, ARHGEF5, PTGER4, KIAA1217, FGD6, COL21A1, CD1E, ZBTB46, PLAGL1, STAP2, GJA4, OSR2, PDZRN4, UNC5B, F2RL2, PLEKHG4B, IRX2, FMOD, ACKR3, RAPGEF3, SERPINB9, RGS22, ESRP2, KCNA3, TRIM69, ACER1, CD34, NLRC5, ZNF662, FLI1, IGDCC4, COL15A1, RGS13, LTB4R2, CD300E, OMD, AOC3, LRATD1, GPR68, XPNPEP2, XCR1, PRCD, EPHB6, C11orf71, ADCY4, SELP, STAP1, PLA2G2A, CCDC80, CCBE1, ACVRL1, CLEC6A, JUP, COL10A1, CFD, PDLIM2, DSC2, THSD7A, CPXM1, PDE1B, PARP15, ERG, TNXB, PHYHD1, ADRB2, COL11A1, LGALS9, VWA5A, CPA6, CCL19, FCER1A, SFRP2, TLR7, FABP4, NLRP1, PIM1, ISM1, AQP1, TRABD2A, FAM20A, RUNX1T1, COL6A3, GABRE, MEGF6, IGSF9, CD40, NID2, MFAP5, JAM2, NHSL2, BANK1, LOXL1, ADIRF, SLC22A3, ABO, ANKRD18B, CDHR1, CCDC170, MMP9, MMRN2, LTB, FOXP3, STMN2, SH2D1A, IGFBP4, IL20RA, TSHZ2, C16orf95, GRHL1, BLNK, EPYC, ICOS, PKP1, LAMA3, NDNF, MXRA8, CHRDL1, SERHL2, LAX1, COL6A1, DCN, TPBG, COMP, SLC22A16, IGSF10, CYP2S1, CYP26B1, TMEM255B, SPAG8, SLC37A1, TNF, RAI2, CCN4, NREP, HDAC9, COL14A1, SERTAD4, WNT5A, ADCY7, XG, GLT8D2, GLIS2, CILP, CDC50B, TRERF1, CFAP410, LIPG, SELENOP, A4GALT, MMP11, DUOX1, DMRT3, PZP, GBP6, MPEG1, HDC, STARD5, DHX58, GJA1, COL4A3, THBS4, CPXM2, SOD3, COL1A1, TRAT1, KL, ACAP1, MYO15B, TIE1, EBF1, CA3, KLF8, GATA2, ZNF469, TGM1, F2RL1, COL3A1, TMC8, SEC14L6, RBP5, DUOX2, GUCY1A1, LILRA4, DLL1, MECOM, IL23R, PSTPIP1, COL6A2, FGD5, HEATR9, TFEC, DAPK2, GATA3, TNFAIP2, FGL2, TMEM26, CD247, FBN1, HOPX, ADAM12, ANPEP, TDO2, CD1C, PLIN1, EPHA1, TRAF3IP3, LY75, SDK1, MS4A1, LOXHD1, PTGFR, SPON1, LY9, ARHGAP30, IL15RA, CCN5, KCNK5, SELE, ST14, RUFY4, IGF1, EBF2, ANGPTL1, ANKRD29, RIPK3, PDGFRB, NEURL1B, KRT2, ABCC9, GPR132, TMEM176A, BCL6B, PTGS1, ADAMTSL1, SH2D3C, IGFL2, IL12RB1, SIM1, ANKRD33B, CBLN3, ADAMTS12, LYPD3, SOX17, ROR2, FNDC1, EPSTI1, FBXO39, SLIT2, SLC18A2, AR, EGLN3, ADGRF4, CCR2, PTGER3, KCNK6, SIGLEC1, NPNT, TCF4, CLIC6, MAB21L1, FMO1, GOLGA8T, TVP23A, AOAH, DIPK2B, ADAMTS2, PROCR, PTGIS, AOX1, KCNS3, VIPR1, OLFML2B, PREX2, CLMP, PTK6, EVL, DPP4, LUM, IL31RA, ARHGAP27, MPP7, TNFSF12, STAB2, SMCO4, STON2, MLXIPL, CD36, ZNF423, KCNE4, FGD2, DUOXA1, DAZL, LDB2, PDCD1LG2, KLHDC7B, EFS, PPP1R13L
Column: 40478_2025_2035_MOESM2_ESM.xlsx-Brain_Skin_Down-gene_name

Genes (121): ZIC2, NRSN1, RUNDC3B, EPHA7, NCAN, NPTX2, PTCHD4, ITIH2, OVCH1, LIX1, CNTN2, FUT9, TRPC4, EEF1A2, PLPP2, TRIM67, FAM131B, GRIN1, HEPACAM, CD163, SLC4A1, CTNND2, VSIG4, F3, MT1X, ALAS2, TMIGD3, RBM20, PLAAT5, LYVE1, SLC38A3, ZIC5, HBA2, DGKI, PCDH10, DRAXIN, SLC7A14, NALF1, TEX26, KLK6, SLC27A6, DNAI7, B3GAT1, RAB6B, CACNB2, GABRG2, GRM3, BRINP1, AQP4, HAPLN2, ADGRV1, PRR16, MORN4, RFX4, CDA, PAPPA2, NTRK3, CKMT2, ATP1A2, SLC39A12, PF4, ZIC1, SMOC1, SLC30A10, PTN, HCN2, LGALS12, LRP1B, GLDN, CACNA1A, PPBP, DSP, OGN, GFAP, LRRC4, ROS1, CDH15, SHANK1, CXCR1, CDH20, LAMC3, TBR1, TUBB1, CA1, TFCP2L1, FOXC2, THSD7B, GRM8, ALDH1L1, EFHD1, GPM6A, SCN2A, BCAS1, LRRTM3, PKD1L2, PAK5, SLC6A1, CLDN11, HBB, CADM2, PROM1, HSPA1B, RIMS2, YPEL4, OR51E1, SCG2, ASB4, CRMP1, BPI, MGAM, CNDP1, RANBP3L, SERPINB7, HBA1, CLEC12B, ZIC3, AZGP1, MOBP, BAAT, GDA, WNT2B
Column: 40478_2025_2035_MOESM2_ESM.xlsx-Brain_LN_Up-gene_name

Genes (202): TLR10, SULF1, CXCL14, GPR174, MPEG1, IL12RB1, CYTIP, NLGN4X, TIGIT, CD6, GZMB, APOL3, C3, RARRES2, P2RY14, CHRDL1, STK26, CD37, LTB, IDO1, P2RY10, IKZF1, TDO2, CTSW, CIITA, TNFRSF13C, IGSF10, CD96, PSTPIP1, SASH3, SELL, BACH2, TNFRSF9, LIFR, CD28, PSD4, ALS2CL, CARD11, RASAL3, CD3G, AKAP5, LFNG, FGF7, SKAP1, SELP, LAMP3, COMP, IL33, PLA2G2D, NLRC3, IL7, IL4I1, CD69, CD52, TNNT3, JAML, HVCN1, CD22, IRF1, FCRL5, CD3E, TRERF1, AQP1, EMB, SLA2, FMOD, VGLL3, FCMR, CD5, RARRES1, FCN1, TSHZ2, SVEP1, LSP1, CYSLTR1, BLK, PARP15, CD40, MYBPC2, SPN, KLF2, TSPAN32, ZCCHC18, JAK3, WNT2, LY75, TNFRSF25, IKZF3, CD19, SPON1, STAT4, ADRA2A, GFRA1, STAP1, SLFN12L, CORO1A, ACAP1, AKNA, GATA6, CLEC17A, COL6A3, PCED1B, SLC38A1, BCL11B, ITK, SLAMF6, BANK1, COL4A4, ABI3BP, IL32, TRAF3IP3, CLNK, IL7R, ITGAL, CD40LG, RBP5, SDK1, LCK, TMC8, AR, CD247, CARMIL2, MAL, TCIM, IL2RB, CCDC88C, FDCSP, ANO9, IL15RA, HLA-DQA1, COL10A1, RGS16, MAP4K1, CD48, CATSPERB, CD24, ALPK2, PRKCQ, FCRL2, GCH1, RFX8, TCF7, NCOR2, TESPA1, GBP4, CBFA2T3, ADGRG2, COL15A1, ANO1, FGD3, ZC3H12D, LIPG, CD2, TBC1D10C, TNFSF11, TMEM272, POU2F2, BIRC3, SH2D1A, BCL11A, WDFY4, PAX5, CXCL9, CD3D, LOC102723407, LOC102724971, NKD2, GREM1, CD200R1, CD79A, C12orf75, BLNK, AOX1, PTPRC, LOXL1, FOXP3, CD1C, RHOF, VCAM1, PLAU, TC2N, ICOS, FCRL1, ACHE, MYO1G, CD7, IRAG2, NLRC5, PLAC8, ZNF831, IRF8, AQP3, VEGFC, HIC1, SEPTIN1, HMCN2, CCR7, DTX1, SLC22A3, FAM107B, CSF2RB, IL21R
Column: 40478_2025_2035_MOESM2_ESM.xlsx-Brain_LN_Down-gene_name

Paper: PMC12128383
